Paper: PMC9308904
Source: Rummagene, which extracts columns of genes from supplementary tables. Genes are given as human symbols even where the study used another organism, and not in the table's order.

Column: 13052_2022_Article_1323.nxml--Gene
Caption: characteristics of hematological parameters, chemical profile and blood group distribution have been explained previously [**2**]  Genotypic frequencies in cases and controlsISL1VEGFNFATc1TBX5HEY2MTHFR
Genes (5): HEY2, ISL1, MTHFR, TBX5, VEGFA
